Gene lists read by software from the paper's tables and supplementary files (Rummagene). Names were converted to human gene symbols, whatever the organism studied; row order is not kept.

Genes (11): CFB, LY6G5B, MICA, MPIG6B, TNXB, MSH5, EGFL8, VWA7, CLIC1, TNF, NELFE
Column: v1.xml-Table_1-Nearest_gene_s

Paper: PMC2755069
